Paper: PMC8560770
Source: Rummagene, which extracts columns of genes from supplementary tables. Genes are given as human symbols even where the study used another organism, and not in the table's order.

Column: 41419_2021_4335_MOESM5_ESM.xlsx-Indentified_CBM_candidates-gene_name; 41419_2021_4335_MOESM5_ESM.xlsx-Limma_comparisons-gene_name
Caption: from vehicle and androgen-treated cells and employed mass spectroscopy to identify bound proteins (Fig. **2**)  Supplementary Table S2
Genes (888): AASS, ABCB6, ABCC4, ABCD1, ABCD3, ABCF1, ABCF2, ABCF3, ABHD11, ACAA2, ACACA, ACAD9, ACADM, ACADVL, ACAT1, ACLY, ACSL3, ACSM3, ACSS2, ACTN4, ACTR1A, ADD1, ADD3, ADPGK, AFDN, AGK, AHCYL2, AHNAK, AIDA, AK4, AKAP1, ALCAM, ALDH3A2, ALG6, ANKRD17, ANXA11, ANXA2, ANXA7, AP1G1, AP1G2, AP1M1, AP1M2, AP2A2, AP2M1, AP3B1, APEH, APEX1, API5, APMAP, APP, ARCN1, ARF4, ARF5, ARFGAP3, ARFGEF1, ARFGEF3, ARFIP1, ARGLU1, ARHGAP10, ARHGAP17, ARHGAP18, ARHGAP5, ARHGDIA, ARHGEF16, ARMC6, ARMCX3, ARVCF, ASAH1, ATL3, ATP1A1, ATP2A2, ATP2B1, ATP2B4, ATP2C1, ATP5F1B, ATP5F1C, ATP5MF, ATP5PB, ATP6V1B2, ATP6V1C1, ATP6V1E1, ATRX, AUH, AVL9, BAIAP2, BAIAP2L1, BCAP29, BCAP31, BCLAF1, BCR, BIRC6, BRI3BP, BSG, BUB3, BZW1, BZW2, CAB39L, CALD1, CALM1, CAMSAP1, CAMSAP3, CAND1, CANT1, CANX, CARMIL1, CAT, CC2D1A, CC2D1B, CCAR2, CCDC12, CCDC124, CCDC25, CCDC47, CCDC6, CCT5, CD2AP, CD9, CDC73, CDH1, CDK5, CDK5RAP3, CDKN2AIP, CEP170B, CFL1, CFL2, CHD4, CHID1, CHMP1A, CHMP1B, CHMP2A, CHMP2B, CHMP3, CHMP4B, CHMP7, CHORDC1, CIAO3, CISD1, CKAP4, CKAP5, CKB, CLASP1, CLASP2, CLCC1, CLCN3, CLINT1, CLPX, CLYBL, CMTR1, CNOT1, CNOT12, CNOT3, CNP, COG4, COG5, COG7, COPB1, COPG1, COPG2, COPZ1, CORO1B, COX4I1, CPD, CPNE3, CPSF6, CPSF7, CPT2, CRAT, CSE1L, CSK, CSRP1, CTNNA1, CTNNB1, CTSD, CTTN, CUL4B, CWC15, CYB5A, CYB5R3, CYP20A1, CYP51A1, CYRIB, DAD1, DBNL, DCD, DCTN1, DCXR, DDB1, DDOST, DDX3X, DDX42, DDX46, DDX5, DDX59, DDX6, DEF6, DENR, DHODH, DHRS7, DHX15, DHX16, DIAPH1, DIDO1, DIP2B, DIS3, DKC1, DLAT, DLG1, DLST, DNAJB1, DNAJB11, DNAJB12, DNAJC1, DNAJC2, DNAJC3, DNAJC7, DNAJC8, DNAJC9, DNM1L, DNM2, DNMT1, DOP1B, DPYSL2, DPYSL3, DRAP1, DRG1, DSG1, DSP, DYNC1H1, DYNC1I2, ECH1, ECI2, EDEM3, EEF1A2, EEF1D, EEF1E1, EEF1G, EEF2, EFHD2, EHD3, EHD4, EIF2B4, EIF2S1, EIF2S2, EIF2S3, EIF3D, EIF3J, EIF3L, EIF4A3, EIF4B, EIF4G1, EIF4G2, EIF4H, EIF5, EIF5A, EIF5B, ELMOD2, EML3, EML4, ENDOD1, ENO1, EPB41, EPB41L1, EPHX1, EPM2AIP1, EPPK1, EPRS1, EPS8L2, ERGIC1, ERMP1, ERP29, ERP44, ESYT1, ETF1, ETFDH, EXOC3, EXOC4, EXOC5, EZR, F11R, FAAH, FAM120A, FAM185A, FAM50A, FARSB, FDFT1, FEN1, FERMT1, FH, FKBP4, FKBP5, FLNA, FLNB, FNBP1, FNBP1L, FOCAD, FOLH1, FOXRED1, FUNDC2, GALNT1, GALNT7, GANAB, GART, GBA1, GBF1, GCFC2, GCLM, GCN1, GDAP2, GDI2, GEMIN4, GEMIN5, GFM1, GFPT1, GGCT, GHITM, GIGYF2, GLUD1, GNL3, GOLGA5, GOLM1, GOLPH3, GPAA1, GPD1L, GPD2, GPI, GPS1, GPT2, GRB10, GRK2, GSPT1, GTF2E1, GTF2F1, GTF2F2, GTF2I, GTPBP1, GTPBP6, GULP1, H4C1, HADH, HADHA, HADHB, HAGH, HAX1, HBS1L, HDGF, HDGFL2, HDLBP, HID1, HM13, HMGB1, HMGB2, HMGCL, HMGCS2, HMOX2, HNRNPD, HNRNPK, HNRNPU, HNRNPUL2, HOGA1, HOOK2, HSD17B4, HSDL2, HSP90AA1, HSP90AB1, HSPA14, HSPA4, HSPA8, HSPD1, HTT, HUWE1, IARS1, IGF2R, ILF3, ILKAP, IMMT, IMPDH2, IPO11, IPO4, IPO5, IPO7, IPO8, IPO9, IQGAP1, IQSEC1, IRAK4, ITGA6, ITGB1, IVD, JUP, KARS1, KDM3B, KIAA0319L, KIAA1143, KIF21A, KIF5B, KPNB1, KPRP, LAD1, LAMP1, LARP4B, LARS1, LARS2, LASP1, LATS1, LCP1, LETM1, LIMS1, LMAN1, LMAN2, LMF2, LMNB2, LNPEP, LONP1, LRBA, LRPAP1, LRRC40, LRRC47, LRRC59, LRSAM1, LSG1, LUC7L3, M6PR, MAGT1, MAOA, MAP2K3, MAP4, MAP4K5, MAP7, MAPK1, MAPK3, MAPRE1, MARCHF5, MARCKSL1, MAT2A, MBLAC2, MCCC1, MCM4, MCM5, MCM6, MCM7, MCTP2, MESD, METAP1, METTL14, METTL3, MFN2, MIA3, MICAL1, MICAL3, MICU1, MINK1, MLEC, MLH1, MMAA, MMAB, MME, MOB3A, MOGS, MORC2, MOV10, MRE11, MRPL37, MRPS22, MRPS9, MRRF, MSN, MTARC2, MTHFD1, MTHFD1L, MTHFS, MTIF2, MTMR12, MTOR, MTREX, MYL6, NAA10, NAA15, NAAA, NACA, NAP1L4, NAPG, NARS1, NASP, NBAS, NCAM2, NCK1, NCKAP1, NCLN, NCSTN, NDC1, NDRG1, NDUFAF2, NDUFAF4, NDUFB11, NEDD1, NELFE, NEMF, NFS1, NHERF1, NOLC1, NPC1, NPEPPS, NPLOC4, NSDHL, NSF, NUB1, NUCKS1, NUCLEOLIN, NUDC, NUMA1, NUP205, NUP210, NUP93, OCRL, OGA, OPA1, OXCT1, PA2G4, PABPC1, PACS1, PACSIN1, PACSIN2, PAK2, PAK4, PALLD, PANK4, PARP1, PBDC1, PC, PCBP1, PCBP2, PCCA, PCNP, PCYT1A, PDAP1, PDCD4, PDCD5, PDHX, PDIA5, PELO, PFKM, PGRMC1, PGRMC2, PHB1, PHB2, PHGDH, PHKB, PHLDA3, PICALM, PIGW, PIK3R1, PITRM1, PKM, PKN1, PKN2, PLCB3, PLCB4, PLIN3, PLXNB2, PNKD, POLDIP2, POLR1C, POR, PPA1, PPAT, PPIB, PPID, PPIG, PPIL4, PPM1A, PPP1R12A, PPP6C, PQBP1, PRDX2, PREB, PRELID1, PRKCD, PRKD1, PRKDC, PRMT1, PRMT5, PRP4K, PRPF19, PRPF31, PRPF40A, PRPF8, PRRC2C, PSIP1, PSMA4, PSMB5, PSMB7, PSMC1, PSMC2, PSMC3, PSMC4, PSMC5, PSMC6, PSMD1, PSMD11, PSMD12, PSMD13, PSMD2, PSMD4, PSMD6, PSMD8, PSME3, PSME3IP1, PTBP1, PTGFRN, PTK7, PTPN11, PTPN23, PTPN6, PTPRF, PURA, RAB11B, RAB11FIP5, RAB12, RAB14, RAB18, RAB1A, RAB1B, RAB25, RAB2A, RAB35, RAB3B, RAB3D, RAB3GAP2, RAB6A, RAB7A, RAB8A, RABAC1, RABGAP1, RABL6, RACK1, RAD23B, RAD50, RALA, RAN, RANBP1, RANBP3, RARS1, RBM12, RBM26, RBM39, RCC2, RCN2, RDH11, RDX, RELA, REPS1, RER1, RHOT1, RHOT2, RIOK1, RMDN1, RNF113A, RNF213, RPA1, RPL17, RPL22L1, RPL35A, RPL4, RPL7, RPLP2, RPN1, RPN2, RPS11, RPS12, RPS13, RPS19, RPS20, RPS25, RPS3A, RPS5, RPS6KA5, RPS7, RPS8, RRBP1, RRM1, RRP12, RTF1, RTKN, RTN3, SAAL1, SACM1L, SAP30BP, SART3, SBDS, SBNO1, SCAMP3, SCARB2, SCCPDH, SCO1, SCO2, SCP2, SCYL1, SDE2, SDHA, SDHB, SEC23IP, SEC61A1, SEC63, SEH1L, SEPTIN7, SERBP1, SET, SF3B3, SFXN1, SFXN3, SH2D4A, SH3GL1, SHMT2, SIGIRR, SIGMAR1, SLC12A2, SLC1A5, SLC25A1, SLC25A11, SLC25A13, SLC25A3, SLC3A2, SLK, SLMAP, SLTM, SMC2, SND1, SNF8, SNRNP200, SNRNP70, SNUPN, SNX2, SNX5, SNX6, SPCS2, SPTLC1, SQOR, SRFBP1, SRP54, SRPRA, SRR, SRRM1, SRSF2, SRSF3, SRSF6, SSB, SSBP1, SSR3, ST3GAL1, STAMBP, STARD10, STARD3NL, STAT3, STEAP2, STK10, STOML2, STT3A, STX12, STX3, SUB1, SUCLA2, SUGT1, SUPT5H, SYNCRIP, SYT4, TACC2, TACO1, TAF7, TAOK2, TAOK3, TBC1D10A, TBC1D10B, TBC1D23, TBC1D5, TBCC, TBCD, TCAF1, TCEA1, TCEAL4, TCERG1, TCOF1, TCP1, TES, TEX264, TFAM, TFRC, THOC2, THRAP3, THYN1, TIMM44, TIPRL, TJP1, TJP2, TLE3, TLN1, TM7SF2, TM9SF3, TM9SF4, TMED4, TMED5, TMEM109, TMEM115, TMEM181, TMEM214, TMEM33, TMEM43, TMPO, TMX1, TMX3, TNFAIP8, TOMM34, TOMM70, TOR1AIP1, TPD52L2, TRAP1, TRAPPC5, TRAPPC8, TRIM25, TRIM28, TRIM5, TRIP10, TSFM, TSG101, TTC27, TUBA4A, TUBGCP2, TXN, U2AF2, UBA2, UBAP2L, UBE2K, UBE2M, UBE4A, UBLCP1, UBR4, UBR5, UBXN4, UCK2, UFD1, UMPS, UNC45A, UPF2, USO1, USP14, USP19, USP24, USP39, USP7, USP9X, VAMP8, VAPA, VAPB, VARS1, VAT1, VAV2, VCP, VCPIP1, VDAC1, VDAC2, VPS16, VPS26A, VPS35, VPS36, VPS4B, VPS51, WASF2, WASHC4, WASHC5, WASL, WDR1, WDR18, WDR3, WDR44, WDR70, XPO1, XPO5, XPO7, XPOT, XRCC5, YBX3, YKT6, YWHAG, ZC3H13, ZC3H15, ZC3HAV1, ZMAT2, ZNF598, ZNF622

Column: 41419_2021_4335_MOESM5_ESM.xlsx-Indentified_CBM_candidates-Excluding_proteasomal_and_chaperones
Caption: from vehicle and androgen-treated cells and employed mass spectroscopy to identify bound proteins (Fig. **2**)  Supplementary Table S2
Genes (22): DNAJB1, DNAJB11, DNAJB12, DNAJC1, DNAJC2, DNAJC3, DNAJC7, DNAJC8, DNAJC9, HSP90AA1, HSP90AB1, HSPA14, HSPA1B, HSPA4, HSPA8, HSPD1, PSMB5, PSMB7, PSMD1, PSMD12, PSMD6, PSMD8

Column: 41419_2021_4335_MOESM5_ESM.xlsx-Indentified_CBM_candidates-Resulting_883_proteins
Caption: from vehicle and androgen-treated cells and employed mass spectroscopy to identify bound proteins (Fig. **2**)  Supplementary Table S2
Genes (863): AASS, ABCB6, ABCC4, ABCD1, ABCD3, ABCF1, ABCF2, ABCF3, ABHD11, ACAA2, ACAD9, ACADM, ACADVL, ACAT1, ACLY, ACSL3, ACSM3, ACSS2, ACTN4, ACTR1A, ADD1, ADD3, ADPGK, AFDN, AGK, AHCYL2, AHNAK, AIDA, AK4, AKAP1, ALCAM, ALDH3A2, ALG6, ANKRD17, ANXA11, ANXA2, ANXA7, AP1G1, AP1G2, AP1M1, AP1M2, AP2A2, AP2M1, AP3B1, APEH, APEX1, API5, APMAP, APP, ARCN1, ARF3, ARF4, ARF5, ARFGAP3, ARFGEF1, ARFGEF3, ARFIP1, ARGLU1, ARHGAP10, ARHGAP17, ARHGAP18, ARHGAP5, ARHGDIA, ARHGEF16, ARMC6, ARMCX3, ARVCF, ASAH1, ATL3, ATP1A1, ATP2A2, ATP2B1, ATP2B4, ATP2C1, ATP5F1B, ATP5F1C, ATP5MF, ATP5PB, ATP6V1B2, ATP6V1C1, ATP6V1E1, ATRX, AUH, AVL9, BAIAP2, BAIAP2L1, BCAP29, BCAP31, BCLAF1, BCR, BIRC6, BRI3BP, BSG, BUB3, BZW1, BZW2, CAB39L, CALD1, CALM1, CAMSAP1, CAMSAP3, CAND1, CANT1, CANX, CARMIL1, CAT, CC2D1A, CC2D1B, CCAR2, CCDC12, CCDC124, CCDC25, CCDC47, CCDC6, CCT5, CD2AP, CD9, CDC73, CDH1, CDK11B, CDK5, CDK5RAP3, CDKN2AIP, CEP170B, CFL1, CFL2, CHD4, CHID1, CHMP1A, CHMP1B, CHMP2A, CHMP2B, CHMP3, CHMP4B, CHMP7, CHORDC1, CIAO3, CISD1, CKAP4, CKAP5, CKB, CLASP1, CLASP2, CLCC1, CLCN3, CLINT1, CLPX, CLYBL, CMTR1, CNOT1, CNOT12, CNOT3, CNP, COG4, COG5, COG7, COPB1, COPG1, COPG2, COPZ1, CORO1B, COX4I1, CPD, CPNE3, CPSF6, CPSF7, CPT2, CRAT, CSE1L, CSK, CSRP1, CTNNA1, CTNNB1, CTSD, CTTN, CUL4B, CWC15, CYB5A, CYB5R3, CYP20A1, CYP51A1, CYRIB, DAD1, DBNL, DCD, DCTN1, DCXR, DDB1, DDOST, DDX3X, DDX42, DDX46, DDX5, DDX59, DDX6, DEF6, DENR, DHCR24, DHODH, DHRS7, DHX15, DHX16, DIAPH1, DIDO1, DIP2B, DIS3, DKC1, DLAT, DLG1, DLST, DNM1L, DNM2, DNMT1, DOP1B, DPYSL2, DPYSL3, DRAP1, DRG1, DSG1, DSP, DYNC1H1, DYNC1I2, ECH1, ECI2, EDEM3, EEF1A1, EEF1A2, EEF1D, EEF1E1, EEF1G, EEF2, EFHD2, EHD3, EHD4, EIF1AY, EIF2B4, EIF2S1, EIF2S2, EIF2S3, EIF3D, EIF3J, EIF3L, EIF4A3, EIF4B, EIF4G1, EIF4G2, EIF4H, EIF5, EIF5A, EIF5B, ELMOD2, EML3, EML4, ENDOD1, ENO1, EPB41, EPB41L1, EPHX1, EPM2AIP1, EPPK1, EPRS1, EPS8L2, ERGIC1, ERMP1, ERP29, ERP44, ESYT1, ETF1, ETFDH, EXOC3, EXOC4, EXOC5, EZR, F11R, FAAH, FAM120A, FAM185A, FAM50A, FARSB, FDFT1, FEN1, FERMT1, FH, FKBP4, FKBP5, FLNA, FLNB, FNBP1, FNBP1L, FOCAD, FOLH1, FOXRED1, FUNDC2, GALNT1, GALNT7, GANAB, GART, GBA1, GBF1, GCFC2, GCLM, GCN1, GDAP2, GDI2, GEMIN4, GEMIN5, GFM1, GFPT1, GGCT, GHITM, GIGYF2, GLUD1, GNL3, GOLGA5, GOLM1, GOLPH3, GPAA1, GPD1L, GPD2, GPI, GPS1, GPT2, GRB10, GRK2, GSPT1, GTF2E1, GTF2F1, GTF2F2, GTF2I, GTPBP1, GTPBP6, GULP1, H4C1, HADH, HADHA, HADHB, HAGH, HAX1, HBS1L, HDGF, HDGFL2, HDLBP, HID1, HM13, HMGB1, HMGB2, HMGCL, HMGCS2, HMOX2, HNRNPD, HNRNPK, HNRNPU, HNRNPUL2, HOGA1, HOOK2, HSD17B4, HSDL2, HTT, HUWE1, IARS1, IGF2R, ILF3, ILKAP, IMMT, IMPDH2, IPO11, IPO4, IPO5, IPO7, IPO8, IPO9, IQGAP1, IQSEC1, IRAK4, ITGA6, ITGB1, IVD, JUP, KARS1, KDELR1, KDM3B, KIAA0319L, KIAA1143, KIF21A, KIF5B, KPNB1, KPRP, LAD1, LAMP1, LARP4B, LARS1, LARS2, LASP1, LATS1, LCP1, LETM1, LIMS1, LMAN1, LMAN2, LMF2, LMNB2, LNPEP, LOC102724594, LONP1, LRBA, LRPAP1, LRRC40, LRRC47, LRRC59, LRSAM1, LSG1, LUC7L3, M6PR, MAGT1, MAOA, MAP2K3, MAP4, MAP4K5, MAP7, MAPK1, MAPK3, MAPRE1, MARCKSL1, MAT2A, MBLAC2, MCM4, MCM5, MCM6, MCM7, MCTP2, MESD, METAP1, METTL14, METTL3, MFN2, MIA3, MICAL1, MICAL3, MICU1, MINK1, MLEC, MLH1, MMAA, MMAB, MME, MOB3A, MOGS, MORC2, MOV10, MRE11, MRPL37, MRPS22, MRPS9, MRRF, MSN, MTHFD1, MTHFD1L, MTHFS, MTIF2, MTMR12, MTOR, MTREX, MYL12A, MYL6, NAA10, NAA15, NAAA, NACA, NAP1L4, NAPG, NARS1, NASP, NBAS, NCAM2, NCK1, NCKAP1, NCLN, NCSTN, NDC1, NDRG1, NDUFAF2, NDUFAF4, NDUFB11, NEDD1, NELFE, NEMF, NFS1, NHERF1, NOLC1, NPC1, NPEPPS, NPLOC4, NSDHL, NSF, NUB1, NUCKS1, NUCLEOLIN, NUDC, NUMA1, NUP205, NUP210, NUP93, OCRL, OGA, OPA1, OXCT1, PA2G4, PABPC1, PACS1, PACSIN1, PACSIN2, PAK2, PAK4, PALLD, PANK4, PARP1, PATJ, PBDC1, PCBP1, PCBP2, PCCA, PCNP, PCYT1A, PDAP1, PDCD4, PDCD5, PDHX, PDIA5, PELO, PFKM, PGRMC1, PGRMC2, PHB1, PHB2, PHGDH, PHKB, PHLDA3, PICALM, PIGW, PIK3R1, PITRM1, PKM, PKN1, PKN2, PLCB3, PLCB4, PLIN3, PLXNB2, PNKD, POLDIP2, POLR1C, POR, PPA1, PPAT, PPIB, PPID, PPIG, PPIL4, PPM1A, PPP1R12A, PPP3R1, PPP6C, PQBP1, PRDX2, PREB, PRELID1, PRKCD, PRKD1, PRKDC, PRMT1, PRMT5, PRP4K, PRPF19, PRPF31, PRPF40A, PRPF8, PRRC2C, PSIP1, PSME3IP1, PTBP1, PTGFRN, PTK7, PTPN11, PTPN23, PTPN6, PTPRF, PURA, RAB11B, RAB11FIP5, RAB12, RAB14, RAB18, RAB1A, RAB1B, RAB25, RAB2A, RAB35, RAB3B, RAB3D, RAB3GAP2, RAB6A, RAB7A, RAB8A, RABAC1, RABGAP1, RABL6, RACK1, RAD23B, RAD50, RALA, RAN, RANBP1, RANBP3, RARS1, RBM12, RBM26, RBM27, RBM39, RCC2, RCN2, RDH11, RDX, RELA, REPS1, RER1, RHOT1, RHOT2, RIOK1, RMDN1, RNF113A, RNF213, RPA1, RPL17, RPL22L1, RPL35A, RPL4, RPL7, RPLP2, RPN1, RPN2, RPS11, RPS12, RPS13, RPS19, RPS20, RPS25, RPS3A, RPS4X, RPS5, RPS6KA5, RPS7, RPS8, RRBP1, RRM1, RRP12, RTF1, RTKN, RTN3, SAAL1, SACM1L, SAP30BP, SART3, SBDS, SBNO1, SCAMP3, SCARB2, SCCPDH, SCO1, SCO2, SCP2, SCYL1, SDE2, SDHA, SDHB, SEC23IP, SEC61A1, SEC63, SEH1L, SERBP1, SET, SF3B3, SFXN1, SFXN3, SH2D4A, SH3GL1, SHMT2, SIGIRR, SIGMAR1, SLC12A2, SLC1A5, SLC25A1, SLC25A11, SLC25A13, SLC25A3, SLC3A2, SLK, SLMAP, SLTM, SMC2, SND1, SNF8, SNRNP200, SNRNP70, SNUPN, SNX2, SNX5, SNX6, SPCS2, SPTLC1, SQOR, SRFBP1, SRP54, SRPRA, SRR, SRRM1, SRSF2, SRSF3, SRSF6, SSB, SSBP1, SSR3, ST3GAL1, STAMBP, STARD10, STARD3NL, STAT3, STEAP2, STK10, STOML2, STT3A, STX12, STX3, SUB1, SUCLA2, SUGT1, SUPT5H, SYNCRIP, SYT4, TACC2, TACO1, TAF7, TAOK2, TAOK3, TBC1D10A, TBC1D10B, TBC1D23, TBC1D5, TBCC, TBCD, TCAF1, TCEA1, TCEAL4, TCERG1, TCOF1, TCP1, TES, TEX264, TFAM, TFRC, THOC2, THRAP3, THYN1, TIMM44, TIPRL, TJP1, TJP2, TLE3, TLN1, TM7SF2, TM9SF3, TM9SF4, TMED4, TMED5, TMEM109, TMEM115, TMEM181, TMEM214, TMEM33, TMEM43, TMPO, TMX1, TMX3, TNFAIP8, TOMM34, TOMM70, TOR1AIP1, TPD52L2, TRAP1, TRAPPC5, TRAPPC8, TRIM25, TRIM28, TRIM5, TRIP10, TSFM, TSG101, TTC27, TUBA1C, TUBA4A, TUBG1, TUBGCP2, TXN, U2AF2, UBA2, UBE2K, UBE2M, UBE4A, UBLCP1, UBR4, UBR5, UBXN4, UCK2, UFD1, UMPS, UNC45A, UPF2, USO1, USP14, USP19, USP24, USP39, USP7, USP9X, VAMP8, VAPA, VAPB, VARS1, VAT1, VAV2, VCP, VCPIP1, VDAC1, VDAC2, VPS16, VPS26A, VPS35, VPS36, VPS4B, VPS51, WASF2, WASHC4, WASHC5, WASL, WDR1, WDR18, WDR3, WDR44, WDR70, XPO1, XPO5, XPO7, XPOT, XRCC5, YBX3, YKT6, YWHAG, ZC3H13, ZC3H15, ZC3HAV1, ZMAT2, ZNF598, ZNF622, ZNF90
